Source: Rummagene, which extracts columns of genes from supplementary tables. Genes are given as human symbols even where the study used another organism, and not in the table's order.

Genes (5): CAT SDHA SOD1 SOD2 SOD3
Column: ijms-26-07221.nxml-Table_3-Gene

Paper: PMC12346593
